Paper: PMC10156813 (part 2 of 2)
Gene lists read by software from the paper's tables and supplementary files (Rummagene). Names were converted to human gene symbols, whatever the organism studied; row order is not kept.

Column: 41467_2023_37951_MOESM5_ESM.xlsx-Gene_sets_BAP1-FLC_tumor-Upregulated_genes_BAP1-FLC_tumors_log2FC_0_5_and_p-adj_0_01_Hirsch_et_al_J_Hepatol_2020
Caption: means. First, we assessed similarities by performing correlation analysis based on whole transcriptomes (Fig. **3**)  Supplementary Data 3
Genes (1724): COL4A2 CLCN1 ADAMTS7 FGFR3 GAL3ST4 ISX NUSAP1 DVL3 CGREF1 YKT6 TMEM201 SCN4A ORC6 RAD54L NPTX1 ARTN GCN1 SOCS1 MKI67 SOD3 ENTPD3 ERICH5 FIGNL2 ACKR3 OPA3 RAP1GAP2 SLC6A8 JAKMIP3 TANC2 GPR161 CACNG8 ZNF579 AQP1 UBE2C ACP4 COMP ARHGEF15 PIF1 BEX2 MAP7D2 SLC52A2 FRZB GRIN2D ADAMTS3 PTGDS SLC22A12 FZD2 TICRR DCLK1 WIZ NPTX2 FOXO6 SLC29A4 C14orf93 PLXNB3 IGDCC3 GLI4 CCNB1 OTUB2 SLCO1C1 ELAVL3 MYH13 ACTR1A FATE1 MAP1S MSTO1 MNX1 SLC7A11 NFATC4 TMC1 BCAS1 KCNF1 SRPK3 IFFO2 GIPC1 LAMC1 TMEM204 SEMA3G ZIC5 LCNL1 NRSN2 RNASE1 KIF18B ZIC2 MPP3 COX4I2 EDIL3 UPF1 OTOP3 NICOL1 REM1 ANXA2 KLHL12 FOXJ1 CDH15 FAM222A ENTREP1 OTOF BCL9L CENPI CUEDC1 ATP6V1F NT5DC2 NCAPH BMF JPT1 ST8SIA1 IL27RA HOXC9 CCL20 NEIL3 TCF3 ZFP41 ANXA2R CTSD TP73 PRXL2B ZNF385D S1PR2 BEGAIN PODXL2 GIT1 PCDHB7 ST8SIA5 RFXANK PWWP2B SAYSD1 COL8A1 PML NUDT14 FGF13 CSNK1E IPO13 XRCC3 SLC45A1 NTM CPT1C NUF2 GBGT1 NFKB2 ITGA11 ENTREP3 HSPA12B P2RY8 YWHAH LRFN4 TGFB1 CENPF MICAL1 CACNB3 ZNF692 COLGALT1 TJP3 MND1 CNFN POLD1 PRDM6 LGALS3BP UBE2T SLC9D1 TACC3 PIDD1 SHCBP1 H2AX ZNF469 ZNF324 PRRX1 RELB CCM2L ZNRF1 NXPH4 KCTD15 CYBA TTYH3 FZD10 TMEM108 TMEM74B CBX8 HCFC1 SLC44A3 CA8 ABCA3 CHST10 NOP56 PRR12 PLPP2 PTK7 INAVA CDKN2C ENTPD2 PKN3 NBEAL2 RBM3 EBF1 SAMD1 SPATC1L PTHLH LRP8 PUSL1 KCNC1 CORO6 CHD3 DEPDC1 RPS4Y1 FBLL1 VCAN WNT10B KDM5D KCNQ1 ARHGEF16 PRSS56 BDKRB2 MICALL1 RHBDL1 STX1A SPATS2 TMEM132A C1QL4 U2AF2 VSIG1 ASPM BCL2L10 JAG1 IGSF21 PCDH17 MRAS ZYX TTC39A FSCN1 RGCC CD24 ULK3 PKN1 DRC11 CLSPN OTX1 SDK2 RCE1 PRDM16 WDR54 DTNA TBX1 IL17D RASGEF1A DPF1 EVA1B STIL ADGRB2 LAIR1 SMOC2 NOTCH4 SSTR5 RHBDF2 SCRIB SBF1 FBXO41 CABP1 PAPLN ERFE ELAPOR1 BATF ACAP3 SNCG CCNB2 TUBA1C GPR68 CDK1 IL34 NOTCH3 EEF1A2 TNNI2 NOL4L SEZ6 EN1 PACSIN1 IGF2BP1 CDCA4 CASTOR2 LTC4S ACTN2 MXRA8 MGAT3 VASH2 RHNO1 HOXC4 ATP10A PAFAH1B3 LRRC10B HDAC7 DPEP1 PSORS1C1 METRNL PTPRS TRIM71 KCNH2 MAGED2 KLHL30 MCM5 PYCARD SOX4 DIRAS1 SPC24 FOXF2 RAI1 BCL9 CD70 SNORC AEBP1 PLAC9 HSPB1 MSI2 SHANK1 GALNT10 WNK4 DLGAP5 RBCK1 ZSCAN5A MXD4 CCNA2 ARHGAP23 NKPD1 VANGL2 MATN3 PLAT ZNF319 ARID3A FBXO43 BCAM GPC3 CCT3 SLAMF8 RAB7B TTYH1 SCARF2 GABBR2 ACLY LGALS3 NSG2 RHOF EGFL6 BPIFB4 WSB2 SYT8 TOMM40 PLP2 CACNA1H PRC1 FAM219B DUSP8 PKMYT1 SOWAHA C1orf216 CDH16 NCS1 ZNF580 RAP1GAP CDC20B ENTPD1 ELOVL1 EVPL CCDC80 TTYH2 MMP28 ANO9 ACKR1 BRSK1 FBXL18 TTK PRND SPOCK2 TPSG1 ANAPC7 FHOD1 PLCG1 ZBTB46 GALNT17 RECQL4 IKBKE IMPDH1 SOX11 LTB SLCO5A1 SGK2 C1QTNF6 OR51E1 RHBDD3 CENPU LIMK1 ZNF219 HS6ST2 SFRP4 PDLIM7 AVPR2 PYCR1 TMEM145 REPIN1 PECAM1 BOC MUC1 ORC1 TRPC6 PAK4 KRT23 TNFRSF25 HMGXB3 ABCD1 ILF3 ANKRD9 MSI1 LAMC3 TIGD1 ZNF446 ACAN CEP55 ADAM11 KNDC1 TAOK2 UNKL FAAP24 PIGU ASIC3 SYNDIG1 UNC5CL C21orf58 KLC2 PRKX DUSP15 MCCD1 LFNG LMTK1 GINS1 IGDCC4 SSR2 BRSK2 DIO2 ZNF740 TRIM17 LYPD1 KIF14 RCAN2 CERS1 TM4SF20 TRABD CPA3 E2F3 CAD MAP1B TLCD1 LRRC14 C1QL1 PXDNL ADCY6 OXTR DNAJC6 FANCI ATP2A3 DYDC2 HSPA12A PLEKHG2 FAM227A ADM2 EXOC3L2 MCRIP1 PCDHGA1 ZNF607 AS3MT SLC22A11 TPSAB1 MYO7B QRFPR MEGF8 SLC8A2 NRF1 MIOX ALPK3 GPX8 LMX1B BEX3 ATP8B3 PIK3R6 FIBCD1 CANT1 FAM162B BNIPL CBX4 TRNP1 DNAJC9 MYMX BHLHA15 CENPA CDC25C C20orf204 MGAT5B NANOS1 NPLOC4 GTSE1 MROH1 GIPC3 LGI2 MFAP2 OSBPL7 KIAA0513 GDF10 USP49 AFAP1 NUDT3 HSD11B2 CLIP2 BLTP2 DUOXA2 TEAD4 NVL APOD JAG2 JAM3 CCL25 TMEM253 UHRF1 TPSB2 CHST1 STXBP4 PCDHB11 TEDC2 PRMT2IP FAM110A SDF2L1 FMNL3 TUBB3 PDSS1 QTGAL DNAJC5 LXN SMG5 HIGD1B CCDC188 ACVRL1 MMP11 OPRL1 ITGA2 TUBG1 HMGA1 PPP6R1 PCYOX1L GABRE ZNF142 SEC24C PHPT1 STRN4 MMP14 MDK FAM111B EPHX4 CRYBG2 LASP1NB DEPDC1B GLP1R IPO9 CRMP1 STC1 NES KIFC1 NIBAN2 SLC1A7 SBK3 PRR36 ADAMTS8 ZBED4 GAD1 S100P PIP4K2B TMCC2 COCH GAL PBK CHST11 CYP17A1 PRMT1 HOXA10 INKA2 PPM1F RNF44 RASL12 EBF4 CDC45 ADAM33 DOK3 SSBP4 IGFN1 TMEM250 KCNIP3 KDELR3 FOXS1 STMN3 FSTL4 LOXL2 SLC35E4 MAD2L1 CUL9 NAALADL1 TTLL1 CPNE1 B3GALT4 CKAP2L FABP5 TLCD5 CTHRC1 DENND6B AURKB PHLDB1 ZNF668 RIMS3 CILP2 EHD2 SOX9 CEND1 SLC5A9 LIMK2 OBSCN NANOGP8 ARHGAP4 MAN2B1 SYP COL4A1 ISYNA1 TESMIN SYT2 TNFRSF18 ADCY4 CENPH SCN4B BBC3 HES4 RACGAP1 ZNF233 MAFA PREX1 LRFN1 LYPD5 VILL ITGA3 KIRREL1 DIPK2B COL22A1 GLIS2 TRIM46 HMMR ATN1 MEX3B DUSP26 MMP12 AURKA RPS6KA4 CDKN3 ATXN7L3 SERTAD4 FGD1 TMEM72 PLEKHJ1 PDE9A MCM3 FAM241B HKDC1 MARK2 BPIFB2 GABRD GRAMD1B SPC25 PRR11 MESP1 ENTPD6 ATP8A2 CLCNKA ARHGAP39 ZNF296 EVC LIN9 CCDC102B FER1L5 NDOR1 NKD2 PLPPR2 CST2 H4C8 RAMP2 INHA TEAD3 SPRED3 PCDHB14 PTGDR2 KLHL29 GAREM2 ZNF646 AIF1L ROR2 E2F4 VASP CACNB1 DCAF15 CA12 SLC4A2 HAGHL PKDCC EXO1 PDGFB CENPK LASP1 FGFR4 TCIRG1 PALD1 SERPINH1 KLHL22 BMP8A SFI1 MAEA GPAA1 DMBT1 CCNO ALDOA PTGER1 MACROH2A1 GPC5 DOK7 DDX3Y PNMA1 NSD1 USHBP1 PIP5K1C HASPIN ANXA5 CCNF RAB3D STMN2 AHNAK2 NHSL3 NRIP2 CEL CABYR CENPL SLC6A3 ATP6V1B1 TROAP SREBF2 MOB3A WHRN CLSTN3 PDE10A PCDHB13 PGLS STK32B COL2A1 FMNL1 NCAPD2 CRIP2 GTF2IRD1 TRIM47 MMP2 CDR2L DNM3 ACE PROCA1 COPG2 CDCA8 SLC45A4 POLDIP3 ANLN INSRR CERCAM KCNN3 CXCR3 TMC6 GJC1 SMAGP SSTR3 EDA2R LGALS9 SLX4 ACHE GARIN1A IRAK1 SYT11 PRR15L CDCA5 CENPW CCDC28B RCCD1 POU3F2 CSMD2 ADAMDEC1 LPCAT1 EFEMP1 RFLNA ZNF385A SLC25A6 SCUBE2 SCNM1 ADGRB1 MGP SEMA3F SH2D3C CCDC78 MRTFA EPS8L3 HOXC8 PHF12 TOMM40L YJU2B PGC ALDH16A1 RNF187 ALX3 TAGLN2 SPIB CLDN5 MEOX1 IGSF9B E2F8 TIPE3 NEK2 FBN3 SLC22A15 ITGBL1 ARHGAP27 PLCE1 APBA2 PIK3C2B GATA2 ERCC6L PHETA1 SHC1 VASH1 ATP13A1 PACS2 BUB1B PLEKHH1 TSSK6 KIFC3 CHRND IL3RA NECAB3 WSCD1 PSAPL1 LPCAT4 JMJD4 BCL6B COL9A1 SLC22A8 DOC2B NME4 CCDC9B SMG9 TOR3A INKA1 CHRNA3 KLHL38 NALF2 CPLX2 TECPR1 KMT2B BCAR1 LMNB2 SEZ6L2 MYBL2 SLC75A1 LOXL4 PAQR4 GMIP LPAR2 ITGB4 ADGRG1 MYBPC2 RTN4RL1 NAT14 DQX1 ACSL4 BICDL1 AGAP2 ADA KCNJ5 MCF2L PLK1 TAF6 TCOF1 PTDSS2 LOXL1 SLC6A11 PLXNA3 BORCS8 PRKRIP1 ESYT3 LLGL1 ZSWIM1 INPPL1 SLC27A3 ZNF496 MAL CDC7 TK1 RCC2 MTHFD2 C1orf35 RASSF7 CDC6 UBE2U IGF2 RASD2 PPARD CPNE7 PLXND1 FNDC1 CD34 PRDM15 TMC5 TEAD2 GTF2H2 KCNN4 PDE4C ANKS6 P4HA2 EXOC3L1 PIGC COL1A1 FEN1 PRCC NR2C2AP PLVAP TRIM50 PLCH2 FRMD8 CDCA2 STRA6 KIF5A PLXNC1 SNRPB SEMA4C GRM4 CEMIP NLGN4Y CPXM1 TIGD5 TAFA5 PPP2R2C TSSC4 SYNGR1 DNMT3A TMC7 PRR7 ZNF827 DLK2 REG1A MC1R KLHDC8A SULF2 NLGN3 TRMT1 CACNA1C LY6H CDT1 GPIHBP1 CEP131 NUP93 ZNF775 DDX39A CKB GLI2 BAIAP2L2 MATN4 CAPN15 SRD5A3 GCNT3 HSPB8 RAB34 ANXA4 PPP2R1A RIC8A GPSM1 PLEKHG5 CCDC85A MYOZ3 EMID1 ZP3 FBLIM1 KIF7 PACS1 PTTG1 CYREN FAT1 TMEM119 CYTH3 BICRA SH3RF3 AP1G2 PARPBP HSPG2 BLM WNK2 RABIF VWA5B2 HDAC4 CAPNS1 NOX4 B4GALNT1 XXYLT1 SH3PXD2B FHL3 SLC4A11 PCGF2 MMS19 UBD POLQ KIF18A OLFM2 TRO SPATA31F3 KCTD7 GRIN2A TRIM6 EPHB4 GP2 FNDC10 KCNH4 BIRC5 HOXA11 ZNF865 PTGES LINGO1 ZNF687 PI4KB MUC12 LRRC4B EVC2 PBX2 FAM110D PMEPA1 DLGAP4 AJM1 ZNF8 TPM4 UBALD2 WTIP RUSC1 SPINK5 ATP8B1 PNCK PODNL1 KISS1R DCDC2 ZNF74 PDGFRB SMARCB1 RSPH14 TGFB1I1 MRPS12 PDCD1 ITGA7 SLC9A1 ZNF552 CD300LF SHC3 RHPN1 CD200 LPL ASPHD1 EHMT2 GRAMD1A CYTH2 CREB3L1 LIMD2 GPR153 MAPK11 ELFN2 CERK PRUNE1 TCF19 THOC5 TRIP6 PLCXD1 PCDHB10 SEMA5B PLA2G4C ARHGAP22 CDH6 BDKRB1 PHLDA3 B3GNT8 PLPPR4 PDE4A RAB3B UBE2S SLC4A3 PCDHGC5 DAPK2 GSN CKLF GRIK5 TYRO3 HOMER3 UNC5B ASPNAT AACS CAMK2N2 ZBTB12 GUCY2D RTL10 IQCE NEURL1B PTP4A3 ITGA5 GMPPB GRIP2 ATP6V0D2 BAK1 DNMT1 ARHGEF11 COXFA4L2 RAB6B ABCC10 GRIK4 CNTNAP1 ADAMTS10 MCM10 PLCD3 NAV1 LZTS2 RAPGEF3 GIT2 CDK16 CDH11 ZNF341 DUSP9 TRAF7 FAP BSG PPP1R37 CSPG4 ZNF431 SEMA7A COPE OSBP2 PLCB4 KMT5C PDIA2 ZSCAN2 RNF24 PIEZO1 HJURP RPIA NUTF2 TP53I11 THBS4 SRC CAVIN3 TRIM28 TRAPPC14 GALNT18 WDR13 NCK2 BCR SNRPA PNMA3 ICOSLG ADD2 SPTAN1 CAPN11 DLX3 CACNA1S MYO1A CD320 FBXL22 INCENP HOXC6 CRTC1 HAS1 MFGE8 FGF18 PDXK RHBDF1 NACC1 LEF1 TPRN ST6GALNAC4 MIS18A OLFML2B SLCO2A1 SOX12 CBX5 TRIOBP PRR16 SLC22A17 WASF2 MYH2 PCDHB2 PRMT2 FAM171A2 TEX22 RIBC2 SEC61A1 HOXD8 GPBAR1 PHF19 MARK4 B4GALNT4 SLC5A4 NCDN COP1 CD248 MROH6 HAPLN3 TRIM45 NUDT1 MN1 SLC25A39 TUBA4A RDH13 SMIM43 ENOX1 MAMLD1 DPYSL4 CLIP3 IRAG1 NFASC SLC16A14 SHISA3 FBXL19 CACNG4 RASA4 SLC46A2 OIP5 ZWINT ETV4 CPNE5 LENG9 PYCR2 ZMYND15 KIF2C VIM MCM2 CFL1 KIF24 LRFN2 LAMA5 ITPKA PIMREG TOP2A ADGRL1 CALHM2 VPS45 ZFP92 SACK1H KIF20A HCN2 RFX8 SH3BP5L HM13 GLI1 EPHA1 EMX1 TIMP1 INPP5J IL32 ARHGEF17 FGF7 JPH1 COL5A1 PTPN14 VPS28 CHEK1 RRM2 SOX13 APLP1 NPTXR EPHB2 GTPBP2 TRIM11 CDCA3 EPHA10 PGF DUSP4 CYB561 TTC34 CREG2 PLXDC1 ARPC1B GNG4 FKBP10 TTLL4 DUOX2 NR2F6 DIAPH3 KSR1 RPTOR SMARCA4 GSDMC TAX1BP3 KCNH3 KIF23 CENPM RMI2 STK11IP TNFSF9 IDUA NUDT17 MISP TONSL XRCC2 FOXL1 TTL TMEM266 DLK1 MYH8 PIK3IP1 MYCN SELENON PLXNA1 ZNF467 HIC2 TMEM81 DENND2B LAMA4 HIP1 F13A1 GJA10 FANCD2 MPV17 SLC38A12 CTNND2 HEYL AIFM3 TGFB3 EZH2 TMSB10 SLC30A3 MMP17 NRIP3 FBLN1 DTL ADGRA2 PALM ZMIZ1 NDC80 DBN1 PLEKHG4 PIK3R3 RAB11FIP4 SCAMP5 RPS5 CMTM3 DNM2 SNPH GJA5 ECEL1 ACTL8 DERL3 DPP3 APLN B3GNT3 CCNE1 AGRN FKBP11 NCAPG MYH1 LYL1 TMEM147 TNNT2 DGKI ADAMTS14 WDR62 ALDH1L2 YEATS2 COL1A2 CNTFR SPECC1 NAV3 RPAP1 STRIP2 ACP5 RTN4R SPINDOC PGAM2 RGMA PSMG3 PCDH12 ARHGAP11B FAIM2 TMEM163 CDC20 C1orf198 ZNF618 DENND4B HS3ST2 SCUBE3 EMILIN2 TIE1 RCOR2 DLX4 DSTYK ARHGEF2 CDH24 MAZ ABO CDPF1 RASA3 RUNX1 DAGLA RASGRF2 PCNX3 ZSCAN31 CYB561D1 ADRA2A CAPG SLC22A31 PPDPF F2RL3 PSKH1 TOR2A SCG2 ATP8B2 TREM2 CHST13 SKA1 ANKRD13B TSPAN17 ZNF423 MYRF AMH HOXD1 RUNDC3A UAP1L1 SLC33A2 TMEM178B MAP7D1 PFKP TRIM73 TYSND1 UCHL1 GLDN TP53I3 SOX18 SKA3 PPP1R14D FOXK1 RTKN2 THY1 NQO1 HELLS NOVA2 ADRA2C CRELD2 LBH COL16A1 VAX2 MAP1A MOXD1 TMEM164 ATP13A2 SIX5 GNAZ MTCL2 SPRING1 MTHFD1L SPEG MARCKSL1 MUC5B IQGAP3 LDLRAD1 CHLSN TBKBP1 OSR1 MDFI PRRT3 COX19 DCTN5 WDHD1 SMARCD3 CDKN2A BMP7 ZNF532 SMARCD1 HOXA13 VWA7 OSBPL5 TESC MRAP2 CTXN1 CHAF1B LRRC1 EN2 TAC3 FOXM1 ANKRD52 AFP MUC13 MSC JRK PAX6 PVALEF PHLDA2 TMEM184B ZNF710 MAPK12 SMIM31 TPM2 PITX1 FOXC1 KRT86 LGALS9C PRRG3 REEP2 GRIN2C SLC12A5 ASF1B KCTD17 SGSM1 NETO2 FOCAD MGAT5 PKM PARVB RGS19 ABL2 ANKRD13D FOXP4 N4BP3 FHDC1 BLVRA PLPP7 LPAR4 NIPAL2 CBFA2T2 OR51E2 BEND3 PDGFA PEA15 TMEM9 MIER2 EBF2 SAPCD2 CENPE OCA2 ARHGEF25 TLL2 PGP MAPK7 LHX4 DNAH17 PYGB ZFP62 RAB5IF TGM3 NECTIN2 FER1L6 DRP2 LAD1 HDAC11 SRRM3 SLC7A1 LSM4 CDH17 EBF3 FAM53B ZNF574 CACNA1I SNAP47 GOLGA3 ATG4D CHST8 SIM2 UNC13A SPIN2A ABCB8 PRAME DTYMK INSYN1 MEIS3 A4GALT ZNF703 DGKZ MCAM CEP72 KIAA1755 KCNA5 PI3 CCDC97 KIAA1614 CAMK2G LIG1 TNFRSF4 PSRC1 SULT1C2 PYGO2 GATAD2A S100A3 XRCC1 COL15A1 HES5 CPLX1 ERP27 MAPT MYO9B H2AC25 KCNJ11 POLR1A ESAM CLEC14A GPRIN1 CKMT2 IL11 SPIRE2 SH3BGRL3 RASAL1 PLXNA2 MELK TSPAN15 RANGAP1 MAPK8IP2 DAB2IP REEP4 TBCC ITLN2 POU2AF3 LHX6 ABLIM2 KL SLC7A6 PAK3 CERKL CDKN2B PIGZ CBX2 PTPRU SIGLEC15 BCAN MCRS1 CC2D2B SP6 SPARC ADRA1D CUL7 ORAI2 E2F2 LZTS1 SOCS7 SMIM29 KPTN TMEM151A SEMA6B MSX1 MDGA1 GPR35 FOLR1 TMEM200A MNMIP1 MEF2D JCAD NECTIN1 ADM5 SF3B4 EVI5L HOXC10 RABEP2 SCX CD276 OLFML2A CRLF1 SIPA1L3 RNF215 SLC2A14 BUB1 BAX SCAMP3 FOXC2 P3H4 GAL3ST1 ALPI WNT2B PODXL MTFR2 TANGO2 SLC9A5 GPC2 UNC5A ADAMTS18 CRACDL SOX8 KLK13 CTSK SALL2 TBC1D7 MYH4 DLL4 MS4A14 ACSS1 FBXL6 NMB LTBP2 CDCA7 STON1 DEAF1 SH2B1 SPHK1 WNT4 B4GALT7 HS3ST1 SLIT3 LRRN2 KCNE5 KIF4A NPEPL1 GMNN MYT1 TRIP13 DKK3 KCNG1 VPS37C HTRA3 ECT2 BCAT1 EPPK1 KCNT1 COL11A1 SFN ATP1A2 TBX2 SHISA2 E2F1

Column: 41467_2023_37951_MOESM5_ESM.xlsx-Gene_sets_BAP1-FLC_tumor-Downregulated_genes_BAP1-FLC_tumors_log2FC_-0_5_and_p-adj_0_01_Hirsch_et_al_J_Hepatol_2020
Caption: means. First, we assessed similarities by performing correlation analysis based on whole transcriptomes (Fig. **3**)  Supplementary Data 3
Genes (1113): ZYG11B CDH23 GCK TRPM1 CALN1 GBP7 IRAK1BP1 KLF12 ADI1 PTH1R GANC ITSN2 PTGR1 AQP9 DCDC1 ADGRL2 TRAF6 SARDH TSKU TEX14 WDR7 CDK13 MAP3K2 MME SLC13A3 MAGI2 SIGLEC11 PRDX4 FZD4 NR3C2 GATM PWWP3B HMGN5 ACAA1 TMEM150C RTN4 CFAP68 NAP1L5 TBC1D15 SYNE4 SLC39A14 MYO16 SORL1 ADAMTS13 DEPDC7 CA2 CITED2 SULT2A1 KCNH7 IL13RA2 C8B PTPN21 ACSM3 DIXDC1 ECM2 ARPP21 ADGRV1 IL36R SLC10A1 BNIP3L STX17 GINM1 GPD1 TGDS RRAS2 FTCDNL1 APPL1 GLIPR1L2 APOH ADRA2B MYO15A SFXN2 MACO1 COL19A1 THAP9 PXDC1 SERPINA10 N4BP2L1 SLC1A2 NFE2L2 LRRTM4 GSTT2B PZP LIFR PPM1L SLC28A2 TERB2 MRPL32 CPED1 TMEM45A TTPAL GRAMD1C ANXA3 CCDC158 COLEC10 ART5 DHRS4 KLF9 C1orf21 SLC35D1 ADGRG7 ZMYND12 PLEK2 MOSMO TAPT1 FRMD4B NSMCE4A TESK2 NR1I2 REPS2 CYP1A2 RNF128 FHIP1A ALDH2 NSUN6 PIK3CA ASB4 RADX RASSF6 CCL4L2 IFIH1 PFKFB1 PICALM PRKRA EIF4E3 CD244 RBMXL1 PABIR1 CNOT7 CYP2A7 MTUS1 MSRA DMGDH IFIT2 FAM76A TSPAN13 SLC16A4 NDEL1 SYPL2 C2orf42 OSCP1 LUZP2 MMUT C8A ALDH5A1 TCP10L NAT2 VAMP3 TCAIM TMEM59 ECM1 ST7 ASXL3 APOL1 SLC38A2 SETD9 PNPO FYB2 WDR31 MBD2 CCDC110 FOLH1 DOK5 FRY DNAJC12 MAN1C1 MAP7D3 LYVE1 F8 RRN3 MALT1 PLGLB2 USP12 RGS9 ADRB2 ECHDC2 DMRTA1 FBXO33 SLC30A1 INTS10 BNIP2 CTH AZGP1 PLEKHA3 CCNH GHR CWH43 BAAT PI4K2B IL1RAPL1 PIK3R4 LCE2D ZNF433 PTPN3 SPATA18 IL1RAPL2 C6orf141 TBX3 CA3 TMEM254 NMRK1 PPM1K UST PALM2AKAP2 SCP2 SULT1B1 GLYATL3 GPM6A MYRIP GTF2B CCDC90B ERLIN1 GPR39 CEP120 BLTP3B MAP2K1 GID4 HSD11B1 C9orf72 C1orf105 LGSN ACBD5 KIAA2013 EXPH5 MT1E PROS1 BCO2 CFHR5 XAGE3 SCN11A CPOX BSDC1 ASTE1 GASK1A AKAP9 FAXDC2 DCXR THNSL1 LAP3 NIPSNAP3A PLEKHM3 FCGR3B PLIN2 VPS37A SIRT1 LIN54 UGT2B7 TBC1D23 CPNE6 YPEL2 TTLL7 STAB2 SLC46A3 AKAP3 ADH1C MTMR4 AR USP28 KCNJ8 ACSL5 FOSB AGMO PTEN MYD88 PIGR ANXA10 TNFRSF11B KCNN2 KLHDC1 CLYBL PDE11A KCNK1 FBXO7 ACOT4 ANO3 CXCL12 PSG7 CALM1 FAS USP13 RANBP3L BBS9 ETS2 SNX2 ATXN7 CPB2 HIVEP1 REPS1 INSIG1 IDO2 GCA RASGEF1B UBXN10 PPP1R1C ROBO2 CTNNA3 GMNC NAGA MPP1 SAV1 PCK2 FAM221A TENT5C PEBP1 FYN ABCA6 CYP2U1 P3H2 KCNMA1 RAB12 CUX2 SYT9 FARP2 ETFBKMT TMTC3 ITIH1 HADH NTN4 NUGGC ZCWPW1 RAB27B TRAPPC8 FAM110C ABHD5 PTPN13 NAALADL2 PELI2 SPART RAG1 SRD5A1 AOC1 NPY1R GCLC KIF19 ANO1 REEP3 NFKBIZ CCDC170 TCIM SPAG1 DCBLD2 PRKAR2B RMND5A MOGAT2 PIGV VPS13A SLITRK3 ERCC4 SEC24B SLC39A8 PCP4L1 CNBP TPRG1L USPL1 TENM1 GADD45A RNF144B ARRDC3 FCAMR RBL2 RDH16 CLDN12 MXI1 SCN9A KBTBD11 APOF DACH1 IGFALS SLC16A10 INVS PM20D1 SLC17A8 POLR1E PROX1 TUT7 CTBS ATXN7L1 NUDT6 HERC5 C21orf91 UBE4A HMGCL DPF3 PRCP PGM2 ARHGAP42 CAPN3 BRWD1 ADIPOR2 VWDE CYP39A1 ADK CDC14B METAP1D LRRC19 RTL5 PPP1R3G IL18R1 LMO4 NKX3-1 RGS3 FUCA1 CYP2B6 ABCB4 AGT SERP2 NDNF CYP2D7 ACAT1 SFMBT1 HCAR2 NCMAP SLC1A1 TLCD4 CCDC28A SLC16A7 TENT5A DUSP5 RLF CD4 RMC1 CD302 NLGN4X DMD FBXO15 ETHE1 DCT FSTL5 GNE MIA2 CMBL SKAP1 FAM169A SLC7A2 EPM2A ARID4A ABRACL GSTM1 TMBIM6 LRRK2 KATNAL1 ALB PLAG1 HPRT1 SLAIN2 CCL4 LILRB5 ELP3 KIAA2012 COL28A1 DNALI1 CYP3A4 AGL MAT1A NT5DC1 KLRF1 LATS2 FXYD1 SMARCA2 CYP2C19 BST1 CBR4 SPTLC3 MT1M CTSO MDN1 ETNK2 B4GALT6 FRMD7 ENHO SLC27A5 CCDC196 DCAF11 KLHL2 ZC3H12C KIF27 CFAP20 CAST RUNDC3B PIBF1 TMEM192 ADCY1 RPA3 ADGRA3 SH2D4A KMO AKTIP GEN1 ACSL1 RIPOR3 SEC14L2 NFIA TSLP WWC2 ZNF396 BACH2 ASH2L SOCS6 CCT6B RCAN1 LONRF1 INS-IGF2 FGF23 JMJD1C NR2C1 HIBCH SPAG16 GLT8D1 SLC34A1 WWOX BMP5 ESRRG UGT2B10 LZTFL1 APCS ACADL DIPK2A CREG1 SLC16A2 TDRD6 CD81 AKR7A3 MICU3 PDGFC HSD17B13 GBP1 PGCKA1 AK3 CD55 CXCR1 S100A12 FXN SYNE2 DPPA4 SOX6 RAP1GDS1 NRBF2 SFXN1 PPP1R3B ABAT EPB41L4B SOCS2 TNFSF10 MT2A PLPBP SLC5A1 APOL6 EPHX2 NEIL2 SLAIN1 DHTKD1 BMPER ZFHX4 CYP2C8 PPM1E MATCAP2 PPP4R4 ANKRD35 MASP1 UGP2 PEX3 MPDZ ZRANB1 WDR35 MOV10L1 ACE2 TRIM44 CENPC COL25A1 RNF11 GGH ITCH TSPAN12 PON1 MKLN1 TLR4 ABHD6 OSTF1 GARIN2 CCDC141 ZBTB21 KAZN CLEC4G PPARA ACVR1C KCNJ15 FAM186B ENPP1 SOWAHC APLF TPD52L1 IGSF9 C1RL SELENOP MTHFD1 ESR1 CFP SMIM14 SOD1 TMEM252 ACADSB PANX1 ANKRD42 PCDHA13 NR1H4 SERTAD2 STEAP2 DSG1 ENPEP SGMS2 PKD2 FETUB GADD45G CSRNP3 NRXN1 NDST3 PFN2 CFAP70 FERMT2 GLO1 STEAP3 AQP4 FAM229B CRYBG1 PCDH9 MS4A6A ALAS1 ZFP1 APOB HPS5 ROS1 SS18 SGCB MORC1 SLC35D4 PIWIL2 PSD3 SRD5A2 PIK3C2G SLC35A3 BMP10 RNF130 PTPRD ATRNL1 SPOCK3 DLG2 RIC3 CTPS1 SULT1E1 SLC31A1 TJP2 GLRX CCBE1 ATP11C INPP5B DHX40 F9 IDNK ACOX1 NKIRAS1 RMDN2 RFPL1 CXCR2 C5 SLC25A26 TCTN1 SRSF7 CXCL1 ECI2 FAM117A POU6F2 EPHB1 HAMP C3orf85 MAT2B ANTXR2 ADRA1A RBP4 TAF9B CLDN2 IFT88 DYNLL2 SPAG9 DBH PPP1R3C FOS ENAM USP38 NECTIN3 UGT1A3 GOLGA6D EHD3 IDH1 CPEB3 MFSD2A MFAP3L CCDC25 LNP1 ASS1 C11orf71 PHYHD1 CCL23 BDH2 FMO3 SUOX EML6 RIOK3 CPEB2 CCNL1 TTC12 PCK1 SC5D RPS6KA6 SYTL4 EIF5 SERPINA11 CYP2J2 MSMO1 NOAZFP IRF2 MTMR7 SEPSECS MT1H CLDN10 AADAT DCHS2 MUC6 C9orf152 CLTRN OIT3 PLAC8 ABCC9 PUS3 MBP CD40 TIPARP DNAJA1 INSIG2 ETFDH PMP2 SEMA3E ALAD HAO2 CD160 MEGF10 CTNNBL1 CD1D CPT2 SLCO4C1 SLC25A38 XKR9 ALPK2 PABIR3 GNA14 ABCB1 CCDC68 ZNF697 CFAP251 PAH EOMES MAPRE2 HESX1 SLCO1A2 NAMPT BCKDHB CTSB STEAP1 ACSM5 RAD54L2 NIPAL1 GPR180 TRIM9 CTNNA2 ATF3 ABCG2 TRAPPC6B SERPINB8 NCKAP5 MAF RNF217 REEP5 SERTM2 PRELID2 CCL3 DIRAS3 DLG1 DDX19B SETD3 GATA4 CRPPA CNKSR2 FCAR MYOT CALML3 ATF7IP2 TMEM232 TANGO6 GSTZ1 RASL11A SAMD12 TMEM47 RETREG1 TPP2 COX6A2 SS18L1 DPY19L1 IFT122 NFIL3 MT1G SCG5 CYP4X1 FREM2 HOGA1 DNMT3L LGI1 MRO TLR3 LRIG3 RAP2C SGK3 SPATA7 RSPO3 AASS CFAP161 ARSJ SYCE1 CFAP69 SNX25 PRKG2 PNP SYT10 RANGRF SLC17A3 FGD4 PKP2 AKR7L MYO1B MEP1B NRIP1 IL20RA PLAAT3 KAT2B ALDH9A1 C1R ZCCHC2 USP15 UBB LTA4H NRG1 TRIB1 BBOX1 RILPL2 STK26 PDK3 PLG ACOX2 ANGPTL6 SECISBP2L GDE1 IFT46 DSEL ERICH3 LARP1B KIFAP3 AKAP6 ANKRD22 DBI UBR2 ALDH6A1 TGFBR3 VIPR1 HPR FITM1 PDK4 PACRG LMAN1 SMIM19 TTR EFHD1 TMEM268 IGFBP3 CALCOCO2 PLPP3 ACAA2 NOL4 FAM13A SLC22A10 FAM184A EBNA1BP2 MARCO ARHGAP32 ARSD ZNF395 MEI4 PITPNM3 HCN1 TEC IL6ST PHAF1 SAT1 IFT38 RCL1 JUN CES4A PCSK6 KDM4C SS18L2 LRAT CREBL2 CCDC126 GRHPR TMEM123 UPP2 CYB5A CYP2A6 TTC36 CLU C9 DUSP10 PLCL2 TPRG1 NAT1 ZG16 DRD1 CP TENM2 MIOS MINDY3 ETV1 IL13RA1 LPA ALDH1B1 PATL1 SMC5 PLOD1 FOXO1 NR5A1 MED21 NOP14 FAM161A KLHL15 FBXO3 MTCP1 ECHS1 GLYATL1 NFATC3 CDC37L1 YES1 CFAP263 FBXL5 KDSR RORA SLC9B2 RND3 ATP23 KICS2 ANGPTL1 IQGAP2 SORD SMOC1 HMOX1 PLSCR4 TMEM131L IQCH SAMD5 SLC25A37 SLC25A27 GIPC2 SIGLEC7 PTPN4 SLCO1B3 RAD51B ISOC1 MT1X UFSP2 ALDH8A1 SYDE2 NUBPL PER3 ACKR2 HMGCS2 MLIP TRANK1 SNTG1 ASPA CXorf66 TUBE1 COL6A6 KCTD14 ANKRD37 PSMA2 KLHL8 LIPG SPATA6 SLC19A3 ID2 ADGRG6 DNAJC25 ZNF354C THRSP TRPV3 NCOR1 FBP1 RESF1 PID1 DNASE1L3 SARAF PGRMC1 CAT HLF PUS10 PKD1L2 PRDX6 MT1F GLP2R CYP4V2 DENND4C MIA3 ST3GAL6 MLF1 C14orf180 RBBP9 CRBN AVPR1A KCND3 KCNB1 HORMAD2 PRKAG2 MERTK GRAMD2B MYO9A CYP4F2 MT1A PRRG1 EEIG1 LONP2 ARLN SIRT5 CFL2 AK7 EI24 HSD17B10 GPHN DPYD SAMD8 ALPL CFI ADIRF IFT74 ZFP36L1 TTC39B GC SAMD4A PER2 MCL1 TPPP2 PON3 PIK3R1 CNDP1 CETP PAGE5 MTHFD2L A1CF IVD MCC GYS2 TMEM25 SYTL5 SLC6A12 TTPA COBLL1 TBC1D2 F11 PSAT1 SSX2IP ASB13 MTTP DERA RAPGEF4 RYBP ARMC6 CBLN3 ANKRD31 GLYAT LDLR ADH1B PLP1 CAMK4 L2HGDH GBA3 RWDD2B KDM8 KLLN FANCC CYP3A43 RLIG1 SLC28A1 PTS MTUS2 RNF152 DIAPH2 MBL2 ORM2 LRP1B CYP8B1 CD47 DHRS4L2 AGPAT5 CA13 PDLIM5 CYP26A1 TDO2 CIDEB

Column: 41467_2023_37951_MOESM5_ESM.xlsx-Gene_set_BTSC-PDX-FLC-AHEP-Top_genes_across_PDX-FLC_BTSC_adult_hepatocytes
Caption: means. First, we assessed similarities by performing correlation analysis based on whole transcriptomes (Fig. **3**)  Supplementary Data 3
Genes (851): DNAJB1 EIF4G2 S100A11 TFF3 PPIB LDHA C4BPB MT1M GLG1 GC CXCL5 HIGD1A ITIH2 PCBP1 SERPINA3 EIF1 COPA ACSL1 PPIA NEB DDX21 MAGED1 AGR2 TPT1 ZFP36L2 PPP1R15A PTMS CEACAM6 RPL14 AP2M1 SLC6A6 NET1 SERBP1 SOD1 COL18A1 CCT6A AHNAK CALR TNFRSF21 TMEM176A NCKAP1 LBP RPLP0 TFR2 ADAR HNRNPH1 GLUL ANGPTL3 CLDN2 LAMP1 SULT2A1 CD163 KRT8 SAT1 HIF1A ELF3 MAP4 HNRNPA1L2 LAPTM4A CYP51A1 SET KLF6 ELL2 ADAM9 EIF3E TGFBI C7 MAGT1 TNFRSF12A ACTN1 RPL12 CEBPB FTH1 APOA2 CLIC4 POR SLC25A25 LRRC59 HNRNPC PFKP DDX17 APOC2 SAA4 PGD APOA5 RPL10A PFN1 AGT FA2H BMP2 CD55 BCL2L1 TOP2A ST14 SERPINC1 PEA15 CCT8 PTP4A1 GOLPH3 CFHR1 ITIH1 COL6A1 SLC25A3 DKK1 NHERF2 AP2B1 IPO7 NEDD9 SEC61A1 ATF3 FOS SLC25A6 GHITM SLC38A2 VDAC1 COTL1 MATR3 CAPN2 CFI EPHA2 PC CCT5 C1S ASS1 ALDOA TDO2 PRG4 CLU RPLP2 NUCB1 NFKBIA EZR RPL34 HMGN1 ARPC2 LAMC1 SERPINE1 BHLHE40 CTNNB1 LRP1 TIPARP FGB RRBP1 RPS2 FASN RPL5 AKR1C3 LAMP2 GOLM1 CD44 RPL27A AZGP1 PSAP SIK1 RHOB HSPA1B APOE IGFBP4 CCT3 NONO HDLBP S100A14 AGRN FDPS MYL12B CD81 CCT4 KLF3 PLEC XRCC6 AHCYL2 AADAC RPN1 ST6GAL1 FTL HNRNPA1 MAFF PDZK1IP1 MAP4K4 SERPINF1 CYP2C9 RPL30 EIF4B LAMB3 DSTN SERPINB1 APOH KIF5B YWHAZ ACSM2A CTSB F5 CTTN CALM1 SF3B1 DEK C6 ABLIM1 CXCL2 HLA-A DCBLD2 IRS2 ABAT S100A16 S100P FURIN BTF3 LPGAT1 PGK1 CFH ANG PTPRF PPP1CB TMEM59 HMGN2 EGR1 F10 CNBP ZFAND5 HLA-E ENO1 MTDH ACTG1 AHNAK2 TIMP1 DDIT4 IL1B ASAH1 PLS3 VCP FGA AKR1C2 FSTL1 HLA-C SDCBP2 PDIA6 ESYT2 UBC RAD21 CD164 GNB1 GPRC5A RPS19 PON2 UBE2D3 ITIH3 TMEM123 GDI2 EIF4A1 RPS16 CD46 YWHAQ CDV3 LRG1 CD151 DAP RPS5 HMGCS2 GPX2 TSPAN13 CTNNA1 FOSL2 RPS23 RPL37 RGS5 IL32 IGFBP1 LAPTM5 TOB1 CSRP1 ACLY YBX1 KRT17 ALDOB GNG12 PABPC1 RPL13 FOSB RAD23B IDI1 HSP90AA1 RPL35A DHCR24 GSTP1 RPS20 BASP1 GATM RPL19 BTG1 TNPO1 PDXDC1 CDH17 OAZ1 RPL7A RPS17 RPS13 XRCC5 DNAJA1 MIDN RPL24 CRYZ HSPA9 ANLN RPL41 VNN1 C8A XBP1 ACTB MT1X HINT1 PDE3A RNASE4 SERF2 SGK1 CYP2E1 MT2A AQP1 BCAP31 CDKN1A SFPQ CAPN1 RPS3 HSPA8 PTGES3 ZFP36 HMGCS1 RPS12 GAPDH SPARC FLNA CITED2 SERP1 CORO1C TXNRD1 UGT2B4 RPL22 GANAB APCS IDH2 FKBP1A ORM1 HERPUD1 TMED10 GFPT1 CCPG1 LTAP1 EIF5A NFE2L1 EPCAM MYOF SSR3 KLF10 NAP1L1 OS9 HPD IER3 ID2 RPS11 TPI1 KRT18 HPX EEF2 F2 TGFBR1 ACSL4 QSOX1 CPLX2 KRT80 AQP3 MSN HNRNPD IFITM2 MAT1A AOX1 ITGA2 PRDX6 DSG2 SLC12A7 TMBIM1 CAPRIN1 C8B VEGFA PGAM1 UGP2 APOC3 FGG COL6A3 CD59 LASP1 PICALM RPL38 SERPINA1 SOD2 C1R AHR TAGLN2 YWHAB TMED5 HNRNPR LMO4 TUBA1C ANXA2 ITGA6 XPO1 CPD NAA50 HMGCR RPL15 JUND CALM3 IL18 KLF2 COL1A1 EIF3A RPS15A CLTC MMP7 ITM2B VTN SLC39A14 CST3 LRRFIP1 YME1L1 CALD1 SKP1 RPL6 CAT PTPN11 RPS24 F9 MRFAP1 HNRNPAB APOA1 A2M SEL1L3 JUNB JUN HSPA1A ITGAV ARL6IP1 C4BPA ACADVL EIF4H MSLN ACAT1 PRDX1 RHOF RPL4 AKR1C1 CA2 CLDN7 MUC13 MGLL ASPH NACA PNRC1 HNRNPU SCP2 PAH CPB2 TAT LMNA PDIA3 NR4A2 PTTG1IP EIF5 ASGR1 RPL8 APP TOMM20 LDHB CLDN1 CYP8B1 FDFT1 AHSG ANXA3 GABARAPL1 SCD CTNND1 APOC1 RARRES2 B2M SERINC1 CLDN4 ADAMTS1 CFHR2 ST13 GALNT4 ERRFI1 TC2N LAMC2 IPO5 BAG1 CALM2 CAP1 TGM2 TM4SF1 ANXA11 SSR2 ITIH4 HPR MYO1B ABHD2 ECHS1 IGFBP2 ANXA4 RTN4 AGXT YWHAE ATP1A1 IQGAP1 PTMA PEBP1 MIF TM4SF4 PERP TSC22D3 SSR1 ACADSB ZFP36L1 COX4I1 CDC50A MMP1 TM9SF3 CAST CAPNS1 HSP90AB1 RHOA RPS6 VCAN PYGB PDIA4 ODC1 CYBA EIF4A2 DDOST RPS4X KRT7 SRRM2 CSDE1 GADD45B BAAT SERPINA10 FAT1 SLPI CRP PCK1 ACTN4 CSRNP1 SQLE RDH10 TAGLN CANX APLP2 PTBP1 RAC1 LEPR CNDP2 HSPG2 GLUD1 RIMKLB KNG1 RPLP1 CREG1 HMGA1 VIM MCL1 SUMF2 IGFBP3 ANXA5 GSN HNRNPA2B1 FST UBA52 IER2 FLNB HNRNPF C5 ZC3H12A ABCC3 APOB TTR CEACAM5 LCN2 PLGLB2 DBI NDFIP1 BTG2 PSMD2 RBM3 HSPA5 LDLR SPTBN1 RPN2 ZBTB38 ORM2 A1BG ALDH1A3 CYCS ATP1B1 CTSD MIA3 G3BP2 PGRMC1 RPS8 SERPINA6 ITGB1 RPL26 RPSA NR4A1 ALB HSD17B6 TMT1A WDR1 TACSTD2 PAICS TPM1 CFL1 RPL18 PIM3 RPL37A SHMT1 ARPC5 SLC38A4 SCCPDH PPP1R15B SERPINF2 KRT19 TFRC ITGA3 KPNB1 ARF1 SOCS3 MUC5B GNAS CYB5A CXCL1 PON1 EIF4G1 NUCKS1 CD74 RPL36 FSTL3 TUBA1B IDH1 RDH11 HSPD1 STOM FBP1 SYNCRIP CAPZA1 HRG TFF1 EEF1A1 CES2 TRAM1 ALDH2 TAX1BP1 IFITM3 HAMP MST1 DNAJC10 ASGR2 DUSP1 NPM1 C2 MAN1A1 DUSP4 DSP ANPEP HSPE1 COPB2 RPL35 ADH1B CMPK1 LGALS3 DDX3X CREB3L3 DHX15 PRKAR1A HSP90B1 GPX3 ERGIC1 THBS1 IFNGR1 PLXNB2 ARHGDIA RPL11 VCL SLC7A2 HNRNPM CD2AP KLF4 RPL28 FKBP5 KLF5 CDC42 SEPHS2 PMEPA1 ATP13A3 S100A6 TPM4 CALU TF NDRG1 HSPB1 ACTR2 EFNA1 HNRNPK ARG1 SPINT2 SERPING1 HP MYH9 NQO1 ALDH1A1 DPY19L1 ATP6AP2 SLC2A2 S100A10 RAN MGST1 ETS2 TIMP3 INSIG1 ACAA2 SCARB2 STAT3 F3 PLIN2 SRP9 SDC4 RPL13A SMOC1 MACF1 HSD17B4 HMGB1 TUBA1A AKR1B10 CSE1L TKT SLC25A5 PDK4 AKAP12 CA12 ARF4 COL6A2 RASD1 INF2 HADHA B4GALT1 MBL2 BZW1 AMBP FGL1 CP PRSS23 PRKACA ACTR3 PLG SPP1 RPL27 RPS14 PRDX3 LMAN1 RPL32 UBB USP22 CD63 ATF5 NAMPT LAPTM4B F11R MAFK ARPP19 RPL3 TMED2 TPM3 SLC38A1 SQSTM1 SSR4 CEBPD ATP2A2 RPL23 MAT2A ENSA YWHAG TSPAN3 DDX5 PPP1R3C HYOU1 OAT MTHFD1 CBX3 SPARCL1 SCARA5 CPS1 MAL2 FN1 RPS9 SURF4 CCT2 ATF4 MORF4L2 CD302 PROS1 NFE2L2 TGOLN2 UBA1 EPAS1 LYZ RHOC LRP10 NUCLEOLIN CDH1 SLC7A5 KIF1C HDGF DYNC1H1 P4HB HEXB PLA2G2A NME2 KPNA2 MYL12A MYO1E FUS TSPAN8 TMSB10 RAB11A CCND1 C3 FABP1 TMEM176B RRM2 BSG RPS25 LAD1 SDC1 FAM107B SLC13A5 JUP AREG RPL31 HGD RBP4 TNFAIP3 ANXA1 KDELR2 TMBIM6 TCP1

Column: 41467_2023_37951_MOESM8_ESM.xlsx-Figure_3i-Unnamed_0
Genes (12): RPS6KA2 VCAN MNX1 SSTR5 AREG PAK3 TNRC6C PDX1 REG1A TGFB2 CPE ERBB2

Column: 41467_2023_37951_MOESM8_ESM.xlsx-Figure_7d-Unnamed_0
Genes (13): CD44 REG4 SLC16A14 KLF5 CNTN1 CCK MDK MUC5AC DCLK1 FOXL1 MSLN TESC KRT19

Column: 41467_2023_37951_MOESM8_ESM.xlsx-Sup_Fig_4_a_b-Unnamed_4
Genes (12): LEF1 MUC1 CYP2D6 ADH1A HMGCS1 ATF3 CYP7A1 DKK1 PPARA APOB UGT2B4 ACSS2

Column: 41467_2023_37951_MOESM8_ESM.xlsx-Sup_Fig_5f-Unnamed_0
Genes (12): UNC5B ST6GAL1 TTR SLC51A TAFA5 CYP3A7 BCHE CYP4A22 UGT2B7 PODXL SERPINC1 CPLX2

Column: 41467_2023_37951_MOESM8_ESM.xlsx-Sup_Fig_6a-Unnamed_0
Genes (12): SOX8 HES2 STOX2 ONECUT3 ID3 SOX4 ETS1 TBX3 KLF4 GATA2 KLF5 HNF4A

Column: 41467_2023_37951_MOESM4_ESM.xlsx-Gene_sets_for_pathways-cluster-Cluster_1
Caption: Supplementary Data 2
Genes (9): CREBBP AKT1 SMURF1 ATF3 TIMP1 SMAD3 ETS1 TGFA TGFB1

Column: 41467_2023_37951_MOESM4_ESM.xlsx-Gene_sets_for_pathways-cluster-Cluster_1_1
Caption: Supplementary Data 2
Genes (18): JUN ERBB3 FOS RELB DDIT3 CASP2 TRAF6 TRAF3 BIRC3 TNFRSF1A IKBKB REL BBC3 CA9 JUNB RIPK1 NFKBIA HRK

Column: 41467_2023_37951_MOESM4_ESM.xlsx-Gene_sets_for_pathways-cluster-Cluster_2
Caption: Supplementary Data 2
Genes (13): MMP14 CEACAM1 MMP1 COL4A4 COL6A2 COL1A1 COL6A1 MUC1 MUC13 CEACAM5 RB1 COL17A1 MMP7

Column: 41467_2023_37951_MOESM4_ESM.xlsx-Gene_sets_for_pathways-cluster-Cluster_3
Caption: Supplementary Data 2
Genes (14): CYP2D6 FMO1 UGT2B11 GSTA2 ADH1A CYP3A43 UGT2B10 FMO3 CYP3A7 GSTA1 SULT1B1 FMO4 SULT1A2 UGT2B7

Column: 41467_2023_37951_MOESM4_ESM.xlsx-Gene_sets_for_pathways-cluster-Cluster_3_1
Caption: Supplementary Data 2
Genes (9): DHCR7 ACOX2 SQLE CYP7A1 MVD CYP8B1 CYP27A1 FDPS HMGCS1

Column: 41467_2023_37951_MOESM4_ESM.xlsx-Gene_sets_for_pathways-cluster-Cluster_4
Caption: Supplementary Data 2
Genes (19): ACLY ELOVL4 APOA2 ELOVL5 PLIN2 LSS LPIN2 HMGCR ABCG2 PFKFB1 ABCG5 ENO1 ABCG8 ELOVL6 PDK1 ELOVL2 PFKFB4 APOB ENO3

Column: 41467_2023_37951_MOESM4_ESM.xlsx-Gene_sets_for_pathways-cluster-Cluster_4_1
Caption: Supplementary Data 2
Genes (31): OMA1 SLC25A36 IFIT2 GABPA TRAK2 HSPD1 TIMM9 BNIP3 PYROXD2 SIRT4 MX1 TMEM70 NUBPL PHB1 TIMM13 SLC25A33 TFAM AIP SPATA18 CHCHD4 LRRK2 TFB2M IMMP2L TOMM20 PARP1 TOMM70 SLIRP TIMM8B MX2 PID1 MTFR1

Column: 41467_2023_37951_MOESM4_ESM.xlsx-Gene_sets_for_pathways-cluster-Cluster_5
Caption: Supplementary Data 2
Genes (12): TLE4 RNF43 DKK3 TCF7 DKK4 FZD3 DKK1 ZNRF3 MYC NOTUM CCND1 AXIN2

Column: 41467_2023_37951_MOESM4_ESM.xlsx-mean_FC_vs_wild_type_of_genes-ECM_organization
Caption: Supplementary Data 2
Genes (39): MMP1 DKK3 AXIN2 CEACAM1 CCND1 UGT2B10 UGT2B7 DKK1 MYC CYP3A7 NOTUM MUC13 TCF7 COL4A4 TLE4 SULT1B1 CEACAM5 SULT1A2 CYP2D6 DKK4 MUC1 CYP3A43 MMP14 COL1A1 ADH1A FZD3 ZNRF3 FMO4 RNF43 GSTA1 COL17A1 RB1 FMO3 COL6A2 MMP7 GSTA2 COL6A1 FMO1 UGT2B11

Column: 41467_2023_37951_MOESM4_ESM.xlsx-mean_FC_vs_wild_type_of_genes-TGFB_signaling
Caption: Supplementary Data 2
Genes (37): PDK1 ACLY ENO1 CREBBP ELOVL5 AKT1 ETS1 SMURF1 ABCG2 ABCG8 ATF3 CYP8B1 TGFA APOA2 ELOVL4 SQLE FDPS CYP27A1 SMAD3 ABCG5 APOB TIMP1 HMGCS1 LPIN2 TGFB1 PFKFB4 PFKFB1 ELOVL6 ENO3 HMGCR PLIN2 ELOVL2 CYP7A1 LSS DHCR7 ACOX2 MVD

Column: 41467_2023_37951_MOESM4_ESM.xlsx-mean_FC_vs_wild_type_of_genes-Stress_apoptosis_signaling
Caption: Supplementary Data 2
Genes (47): TNFRSF1A PYROXD2 MX2 CASP2 IMMP2L SPATA18 SLIRP HSPD1 MTFR1 SIRT4 TFB2M JUNB FOS NFKBIA DDIT3 TFAM TIMM13 PARP1 SLC25A33 CHCHD4 TMEM70 OMA1 LRRK2 JUN PID1 TIMM8B MX1 IKBKB TOMM70 REL ERBB3 TOMM20 TRAF3 RIPK1 NUBPL IFIT2 TRAF6 CA9 TRAK2 BBC3 SLC25A36 BNIP3 TIMM9 BIRC3 RELB GABPA AIP
